Paper: PMC9487856
Gene lists read by software from the paper's tables and supplementary files (Rummagene). Names were converted to human gene symbols, whatever the organism studied; row order is not kept.

Column: 41598_2022_20000_MOESM1_ESM.docx-3-Set_name
Caption: Each newly sequenced genome is a potential mutant/variant of the original reference genome, i.e., Wuhan/WIV04/20**1**  Supplementary Information 1
Genes (14): ARMC9, BRAF, KRAS, LZTR1, MAPK1, MRAS, NRAS, PTPN11, RAF1, RIT1, RRAS2, SOS1, SOS2, SPRED2
